Gene lists read by software from the paper's tables and supplementary files (Rummagene). Names were converted to human gene symbols, whatever the organism studied; row order is not kept.

Genes (7): CEP152, CEP192, SASS6, CEP135, CEP295, PLK4, STIL
Column: v1.xml-Table_1-H_sapiens

Genes (16): PLK4, CPAP, STIL, OFD1, C2CD3, WDR62, CEP152, TUBGCP4, ALMS1, NINL, PCNT, ASPM, CEP135, CEP63, CDK6, TUBGCP6
Column: v1.xml-Table_2-Gene_symbol

Paper: PMC5969912
